Paper: PMC6224081 (part 5 of 5)
Source: Rummagene, which extracts columns of genes from supplementary tables. Genes are given as human symbols even where the study used another organism, and not in the table's order.

Column: pone.0206811.s005.xlsx-collagen-3D-DW-KEGG-Unnamed_2
Caption: Software 3.1 (Santa Clara) using the default settings. Raw data (S1, S2, S3 and **S4**)  Result analysis of all data.(XLSX)  Click here for additional data file
Genes (1002): UNG, GGA2, PLAUR, SGSH, ULK2, ELOB, LAMB2, PRPH2, LIMK1, SIRPB1, PEX16, IL2RB, IDH2, CYB5R1, AP4M1, PKLR, POLR2J2, GIPR, DPM3, PTPRN, ABCB4, DAAM2, BACE1, ABCC8, GM2A, CACNA1G, SERPINA1, GH1, APOE, SQSTM1, NCR3, SEMA4F, GAA, PSMB8, GMDS, SCARB1, PLD2, SMAD6, HSPB1, RFXANK, FLAD1, NDUFA9, THTPA, A2M, CISH, AGXT, DVL3, TM7SF2, CNTNAP1, CXCL16, GABBR2, ACP5, APEX2, EHMT2, CHST7, LDLR, PSMD13, NRXN2, LAPTM5, CCL5, TCN2, CST3, CALM3, NTHL1, ABCA2, PPP1R14A, CXCR5, PAOX, CALML3, VPS4A, CDH1, GCAT, ATF6B, FUT5, PTK2B, CALR, MAD1L1, DNM2, CD7, MCHR1, UGT1A3, PXMP4, LIMK2, SMO, HSD17B1, PEX14, PRPH, C4BPB, CYB5R3, PGLS, ECI1, CYP21A2, ADCY4, TBXAS1, PML, IVD, FMO1, SYMPK, CTSF, CD99, P4HA3, GFUS, TNFSF13, SLC12A7, THBS4, MECR, ACOT8, CTNNBIP1, OAS1, FUCA1, EGFR, CD40, FZD5, MYLK, RILP, PTGIS, PRCP, CREB3L1, COMP, LTBR, HMGCL, GRIN3B, DUSP16, GCNT3, MAP3K12, HSPA1L, TYMP, HTRA2, NLRX1, GPX7, MTHFR, F11R, ACP2, MGST2, GRIK5, CYP4A22, CD74, SRC, HMGCS2, GPX3, AHCY, SDC3, PDE10A, PEX5, FHIT, ITGB4, GMPPB, DTYMK, ARAF, NDUFA7, RHOBTB2, DDB2, BAX, MASP1, DAPK2, MYH14, MAPK11, ATP6V0B, ABLIM2, NT5M, UCK1, PLAT, HS6ST1, GSTM1, OPLAH, LLGL1, THY1, FOLR3, TRADD, GNAI2, NFKBIE, IQGAP3, EPB41L1, B3GALT4, CCR1, IKBKE, B4GALT1, PSMB2, SEMA3B, HEMK1, APC2, NDST1, HPSE, RASGRP2, DOLPP1, PTGES2, TCF7L1, IRAK1, HSD11B1, GAL3ST1, EXT2, LBP, ITGAM, FOSL2, ARPC4, ATP6V1G2, PMVK, PSMB10, TK2, SUFU, ST6GALNAC4, IL17RA, PEX11A, TKFC, MOGS, ARNT, CSF2RA, RAB5C, COMT, POMGNT1, GGT7, CHRNA2, IL11RA, RXRB, PSME1, HKDC1, BST1, ADSL, BLVRB, ENPP7, ELN, SMAD3, POLR2I, LSS, SEMA6D, NNMT, COL6A2, MBOAT7, CHST6, PIGZ, CD2, DBH, HLA-DMA, CTSC, TRAF2, NKD1, ME3, FPGS, CYP27A1, ACACB, B4GALT7, ALPG, B4GALT6, PANK4, EPHB3, VPS37D, BCAT2, EPHB4, SAT2, TJP3, EGLN1, NMNAT3, AQP5, PPP5C, MAN1C1, STX8, HLA-C, RPS6KA4, COL6A1, PLPP2, PIGQ, PTGIR, HYI, STX5, GALNS, SSTR1, ASMT, SFN, NADK, CXCL14, DNASE2, PEX10, MAPK14, MICB, TPM2, WASF2, ATP2A3, SHC1, MMP14, CFLAR, TGM2, RAB11FIP3, SERPING1, EXTL1, ABL2, PDGFA, PDE5A, SARDH, MAOB, HEXA, GAMT, NDUFS8, GABRD, ADCY7, SIRPG, CNTN2, PTGDS, CDK5, HSPA1B, KCNQ1, ALAS1, ECH1, ADCY3, PHKG2, SLIT3, MAN2B2, HLA-DRB4, C1R, CPT1B, PFAS, NEIL2, IL15RA, TOMM40L, VAMP1, CTSA, GADD45G, HSD3B7, PSMB9, NPC2, LILRB1, MAPKAPK2, PSMD3, KDELR1, EDEM2, UBA7, DGAT2, SEMA4C, SOCS3, VPS28, BAIAP2, TNFRSF1A, USE1, RARA, CYBA, LILRA4, PLEKHO2, SUCLG1, NDUFB7, CCL3L3, PSEN2, CAMK2B, DHRS3, ADRA1A, GPAT2, FUT4, CACNA1F, LHPP, POLE4, B3GALT6, EPHB1, ADA, PLA2G4B, AKR1B10, DTX3, FABP3, CTSB, MAP3K6, SV2A, CTSK, TNXB, AGPAT1, ATP6V0E2, CHI3L1, GNPDA1, SLC8A1, SLC27A4, GNAZ, POLL, CHST1, TBXA2R, POLR2G, HPD, ARNT2, ADSS1, CCL8, SPN, CTNS, GRK6, TP53, ALDH9A1, UBE2L6, ALDH4A1, ACO2, GRHPR, BET1L, SH3GLB2, ICOSLG, BLVRA, NCSTN, HLA-DPB1, BNIP1, PAFAH1B3, POLD2, PTGER1, LIPC, LILRB2, STK11, NTPCR, FLOT2, ICAM3, MYBPC3, PMM1, ARSB, KYAT1, SLC22A8, CPEB1, S1PR2, GOSR2, ICAM2, CDH15, TNC, RRAS, MPI, NTN1, ADCY9, PARVB, CHRNA4, GMPR, LPCAT3, NPBWR1, ALDH6A1, ARSG, GNB5, C1S, LRP1, IL10RB, NPR1, POMT1, PDXK, GLUL, EIF4E2, MAP2K3, PTCRA, SPTLC1, PRKCSH, ST8SIA5, SORBS1, FZD4, FAH, FBXO6, ATP6V0E1, FCER2, WNT16, NDUFV1, PIK3CD, NOG, ACADS, GALNT9, DNAL4, CKMT2, ELMO1, CHST2, HCST, RHOD, APBB1, ALPI, ALPP, EDNRB, DNAJC5, ERBB2, CAPN1, CFL1, GALR2, STAT5A, NEU4, GLB1, ERBB3, LFNG, CKB, BUD23, SHC2, FRAT1, DLG4, NDUFA3, RNF41, CD244, SOCS1, TNFRSF1B, WNT5B, SMPD2, SCNN1A, VPS25, WNT11, COL11A1, P2RX4, CLDN23, ATP4B, GUSB, GSTO2, DGKQ, EPHX1, ALDH3B1, TG, CHAT, FLT3LG, DNAH2, CLDN9, DLST, LYPLA2, STAT2, FLT4, ACSL5, SLC27A1, GSTM4, JAK3, GALK1, VAMP2, PRKCQ, PLCD1, ATP6AP1, FLNA, PPCDC, COX7A1, BCAP31, TAP1, MRC2, SORT1, ARFGAP2, HCK, BCL2L1, ITGA3, FASN, SIL1, CEBPA, HAGHL, UPB1, UBE2J2, LAMB3, FCSK, THBS1, PLTP, ATP6V0C, NAGA, PIGO, MUTYH, CD1D, ATP5F1D, AP3B2, CYP2E1, CPT2, PLB1, APOA1, PDX1, CHRD, IMPA2, ENDOG, UBXN6, KCNE3, CLTCL1, CDC34, PNPO, LPL, CHP1, GSTM2, BAD, FGFR1, INS, PHPT1, NCOR2, CHPF2, EHD2, CLN3, MAN1B1, CD276, GNA15, HYAL2, SLC19A1, PDPK1, CAMK2D, UBE2I, AOC3, MAD2L2, ECSIT, LYN, PLOD3, DMBT1, CLCNKB, FGFR4, CAMK2G, PLA2G6, GPAA1, TOLLIP, GMPR2, SMPD1, PIGV, PPP2R2D, NDUFS7, NKD2, PF4V1, IGFBP3, PIGT, KDELR3, SDC1, COL1A1, SCD5, RAB3D, SUMF1, CCS, EPHB6, HDC, HSPA2, GADD45B, SLIT1, AK1, NDUFB10, ARAP1, BTD, DYNC1I1, PIK3R2, VAMP5, B3GAT3, POFUT1, GGT6, NT5C, RUNX1, FZD2, DUSP4, RAD23A, KEAP1, GRIN2C, POLR3C, CLTB, PPOX, TPM1, ST3GAL4, ACY1, PREB, NECTIN2, WFS1, DERL1, SSH3, SIRPA, MC1R, PARVA, UBE2QL1, IDUA, RXRA, TAF4, LILRB3, CTSZ, TBKBP1, FARP2, GCDH, ATP2A2, ENTPD3, ROCK1, PEX19, HSPG2, NAGPA, HLA-F, PRKAR1B, CD72, MVK, CHKB, INPP5K, IDH3G, ABCA3, ACAA1, DNAJB2, PARP3, COL5A1, HLA-G, PTH1R, EI24, ABCB6, P4HB, PLAU, COL4A2, STUB1, IRF5, AP1M1, GRK1, NCKAP1L, NDST2, CCR10, NPLOC4, MMP2, MAPK12, ITGB5, AGRN, XPNPEP2, HMOX1, HSD17B10, TLR8, CDH4, PSAP, A4GALT, EXOC3, DHODH, AKT2, OGDH, SLC6A19, GNGT2, PLA2G2A, C1QB, TPP1, DGAT1, TNFRSF14, CD14, XYLT2, OS9, CANT1, CD82, SFRP2, BCAR1, GSTK1, PLA2G5, EFNA3, COL18A1, CTSH, DRD2, HTR7, CSNK1D, DYNLL2, CACNB1, ENPP3, CPT1A, STING1, TP73, MCAT, STAT3, TSC2, PARD6A, PRB1, ITGA2B, CXCL12, ITPK1, DHX58, GRM1, NOTCH1, RFT1, CDKN2A, GNAO1, CORO1A, VEGFB, CYB5R2, KIR2DL5A, ISYNA1, CRYL1, GMPPA, TNNI3, STX3, CGN, ST3GAL3, PARVG, IGF1, FLOT1, ELK1, B4GALT3, ATP6V1B2, S1PR5, UBOX5, STEAP3, RGS9, FGFR2, ANGPTL4, JAM2, C2, PLCD3, DUSP22, KIR2DS4, MAP2K5, MGAT1, CCL13, OPRD1, LMAN2, PIP4K2B, PTGER3, NPR2, CNTFR, ST3GAL2, RDH16, ENTPD6, LAMP1, PLXNB1, ASAP3, PYCR2, EGR1, PSMB4, UROS, MAN2B1, HSD17B2, RPS6KB2, LCMT1, CYP11A1, DCTN2, FZD8, TXNRD2, CTSD, DNAJB12, CELA3A, GCK, ID3, NTSR1, AMPH, DLL3, HADH, CHST12, TNFRSF13C, DCXR, UAP1L1, MLST8, MGAT5B, ARHGEF11, AGPAT2, FADD, SPRY1, NFATC4, RAMP1, GRID1, RASSF1, MYL9, CHST14, THRA, CUL7, PORCN, B4GALT2, POLR1H, UQCRC1, NME4, DDOST, BACE2, CRH, KCNMB4, PTDSS2, LEP, CTBP1, PSMD4, PLOD1, COL9A3, MYL5, MVD, UBE3B, EFNA4, CCL11, G6PD, HTR4, NDUFA2, RALGDS, ADORA1, GNPTG, PTPRF, NR4A1, PRKCB, LDLRAP1, PLA2G15, SKP2, RFNG, FZR1, SHMT1, KCNK5, CHMP6, LTB4R, NPC1, NFASC, ARHGEF4, HLA-B, FOSL1, TAOK2, DVL2, ITGA11, CACNA2D3, DES, PIGS, DECR2, SMUG1, UGT1A4, CREB3L4, PRKCZ, GGT5, CD33, AGPAT3, ARHGDIA, APH1A, PEMT, GYPC, CDK6, NLGN3, SLC27A5, GLRA2, ARRB1, PINK1, PC, SPHK2, PPP2R1A, RNASE3, ACP6, FLCN, DNAJB1, ABCD1, EPN1, APOC3, EXOC7, MAPKAPK3, PIGU, GRPR, GSTM3, ALPL, IL4I1, CLDN3, SEMA3F, IDO1, SHISA5, CRAT, LRP5, MAP2K7, ASS1, NSFL1C, GALNT10, ATP6V0A1, ASL, CD81, B3GNT7, ACVR1B, ANAPC2, EDA, ULK1, TRIP10, GLP1R, ARSA, STAT5B, CDK4, TNNC1, PIAS4, CSF1, RGS3, APRT, PLCG1, AMHR2, PFKFB1, BCKDHA, SDHC, DUSP9, GSTM5, PF4, SST, GUCA1A, PRKACA, MTHFD1L, POFUT2, CFB, ABCC3, ALDH1B1, INPP5A, TNFRSF8, AXIN2, ITPR3, NEU1, F10, GSTZ1, PRG2, NUDT2, EPOR, LAMC3, CYP2S1, VPS37C, LIPE, ITGA7, MYH7B, ACHE, RET, CHPF, HRAS, HLA-E, GUK1, LGMN, ACSS3, MAP3K3, MGAT4B, FES, UBE2L3, IRAG1, NAGLU, GDF5, COASY, ABCA7, SLC7A8, ZYX, PXMP2, HLA-A, FPR1, DOLK, CSNK2A2, HAGH, PRH2, PIN1, PAK6, CACNA1C, CREB3, GALT, IQSEC2, MCOLN1, AVPR1A, NME3, IFITM1, PEX6, NTRK1, H6PD, C3, EARS2, HLA-DPA1, TKT

Column: pone.0206811.s005.xlsx-collagen-3D-DW-KEGG-Unnamed_5
Caption: Software 3.1 (Santa Clara) using the default settings. Raw data (S1, S2, S3 and **S4**)  Result analysis of all data.(XLSX)  Click here for additional data file
Genes (979): SIRPA, EGFR, DGAT1, B3GALT6, NRXN2, GDF5, FLT3LG, STAT3, MAP2K5, UROS, PTGER1, DERL1, EPHX1, IDH2, STAT5B, CTSD, KDELR1, GGT5, APOE, UBE2L3, STUB1, TNFRSF14, EDNRB, PDX1, RAB11FIP3, AMPH, RXRB, PRG2, TNFRSF1B, SERPING1, NEU4, FARP2, CTNS, CALML3, BAIAP2, RFXANK, FLAD1, LHPP, PTPRN, ENPP3, CTSA, DUSP16, SLC12A7, PIGO, APOA1, TJP3, ECSIT, GOSR2, ECH1, EHMT2, ASMT, PMM1, PSMB9, GMPPA, GRID1, BNIP1, HSD17B1, CSF2RA, NFKBIE, GABRD, PEX6, EPHB3, C4BPB, VAMP5, RALGDS, NCSTN, APEX2, FABP3, FMO1, PHKG2, ATF6B, GGT6, LYPLA2, TKT, AP4M1, SPHK2, ACOT8, GRK6, CHP1, ACHE, IL17RA, MAD2L2, CKB, ADSS1, ITGB5, MTHFR, CD81, CHMP6, CNTN2, FOSL2, ISYNA1, GRPR, SHC1, DECR2, VAMP1, CNTFR, IDO1, LYN, FHIT, LDLR, RAB3D, AP1M1, CFB, HSPB1, ACSS3, HSD17B10, ALAS1, TNXB, THBS4, HYI, TNC, C1R, NSFL1C, ITPR3, CD1D, NUDT2, ALPG, SMO, RASSF1, DNAJC5, SLC8A1, SLC7A8, PPP1R14A, OPRD1, PSEN2, CACNA1G, NTSR1, CDK6, CRAT, CD244, CFLAR, C1QB, CTBP1, HYAL2, RGS3, PRPH2, MYLK, ADORA1, HADH, PDE5A, KCNQ1, TRAF2, ICAM2, MCAT, MAN1C1, PARVG, TG, MYL5, PPP5C, ARNT, GCAT, NOTCH1, CXCL12, ME3, ARAP1, GAA, POMGNT1, UPB1, GALNT10, CD2, PLPP2, ARSA, PPOX, PIK3R2, TRADD, APOC3, ANAPC2, CHI3L1, GMPR, LILRA4, ABCB6, CEBPA, SOCS1, LRP5, HMGCL, CACNA2D3, PEX11A, MAN2B1, CHRD, PLA2G6, EPB41L1, NDUFS7, DCTN2, CHST7, CD33, PPP2R1A, GM2A, GNB5, IMPA2, GH1, CYB5R1, PDGFA, CCL8, DAPK2, THY1, STEAP3, CREB3, B3GAT3, SH3GLB2, EPHB4, ATP6V0C, IFITM1, GUK1, ST3GAL2, SHISA5, F11R, B4GAT1, EI24, CHST14, MAOB, CYB5R2, KEAP1, SSH3, PSMB8, DNAJB2, GCK, LIMK2, ITGA2B, COL6A1, SKP2, PC, JAM2, SMUG1, EXOC3, LCMT1, LBP, MRC2, AGPAT2, DNASE2, HLA-B, CHKB, HLA-G, TNFRSF1A, HCK, AP3B2, SEPTIN1, TM7SF2, ARHGDIA, ITGA11, B4GALT6, DDB2, CLDN23, EDEM2, CD74, C3, SEMA3B, PINK1, FZD8, DVL2, PDPK1, DLL3, TP53, PIGS, A2M, SFRP2, WFS1, ATP6AP1, MAPKAPK3, ADCY7, SMAD3, TCN2, INPP5A, ADCY4, DTYMK, FUCA1, ACVR1B, GLUL, NDUFA2, S1PR5, ATP6V0E2, GNA15, HTR4, SEMA3F, SUCLG1, MGAT4B, PEX5, MAN1B1, LIMK1, ADCY9, RAD23A, LDLRAP1, GCNT3, CPT1B, PRKCB, RHOD, SUFU, GAL3ST1, IGF1, SPRY1, GNGT2, SLC6A19, ACADS, MYH7B, ATP2A3, UGT1A4, SORBS1, CHST2, ACO2, TNFSF13, NFATC4, ARAF, BCAR1, PIGQ, LILRB2, BAX, DNAJB1, MMP14, NPLOC4, POFUT2, PAOX, IL11RA, TOMM40L, UBA7, EGLN1, ELK1, PML, CTSB, ATP2A2, LFNG, BUD23, CXCR5, AGPAT1, GPX7, UBOX5, NCOR2, INPP5K, NTN1, MPI, IL2RB, GMPPB, SLC19A1, FZD5, LMAN2, AHCY, EPHB1, BST1, SCD5, PFAS, CAPN1, PLOD3, F10, PLCG1, PAFAH1B3, ARFGAP2, COL18A1, GALNS, ID3, ABCA3, PRB1, DNM2, PMVK, MECR, RNASE3, PSMB10, RARA, CDH1, HLA-C, XYLT2, MYL9, ULK1, TAF4, PARP3, UCK1, ATP6V0E1, ALPL, SOCS3, PRKAR1B, POMT1, GALT, CLDN3, PRKCQ, TLR8, RET, NT5M, RAB5C, GUSB, KCNMB4, GNPTG, ST8SIA5, LAMB3, DOLPP1, FGFR1, THTPA, EPN1, STX8, WNT16, ADRA1A, ICAM3, EXT2, AMHR2, ATP5F1D, PEX19, PPCDC, ASS1, PEMT, NECTIN2, OAS1, SMAD6, CSNK2A2, ACP5, NKD2, ARHGEF4, HLA-DPB1, PIGT, IQSEC2, PSMD13, NOG, HPD, ABCB4, VPS25, PKLR, CD40, PSMD3, GIPR, NPR2, DNAH2, FZR1, ABCC8, ENTPD3, LAMC3, HPSE, MAPKAPK2, MC1R, B4GALT3, MYH14, HTRA2, NME3, CYP27A1, CCR10, COL4A2, ENTPD6, STX5, ARNT2, NAGPA, CXCL16, NCR3, LPL, PTGIR, CD82, CYP4A22, MBOAT7, SEMA6D, CALM3, PTGDS, CUL7, HSPA2, GSTM1, PIGU, SCARB1, MASP1, ERBB3, CSF1, SLC22A8, ENPP7, SUMF1, CD14, HTR7, COMT, ITGB4, GRIN3B, CLDN9, CST3, PLB1, POLD2, H6PD, DHX58, MTHFD1L, AZIN2, NNMT, P2RX4, GYPC, COASY, HMOX1, GABBR2, SIRPB1, STAT2, CYP11A1, PXMP4, PLCD3, DRD2, HSD3B7, PTPRF, TNFRSF13C, NMNAT3, B3GALT4, PIGZ, UQCRC1, LILRB3, CD7, ECI1, HAGH, TBKBP1, CD72, DYNC1I1, ELMO1, FGFR4, SLC27A5, GADD45B, POLR3C, PRCP, ACAA1, LEP, SMPD2, SHC2, STING1, IL15RA, GRIK5, RRAS, BAD, FPR1, NDUFA3, PARVA, LGMN, PLOD1, PLXNB1, ITPK1, CYBA, TCF7L1, CDKN2A, GRIN2C, GNAO1, GUCA1A, COL6A2, CDK4, PLCD1, TPP1, SORT1, SRC, CHST12, RPS6KA4, AQP5, XPNPEP2, P4HB, SHMT1, MAPK11, IRAK1, ROCK1, NKD1, PLD2, SAT2, UBE3B, MAPK14, APC2, GMPR2, HSPA1L, SLIT1, ACSL5, STX3, EGR1, MLST8, TRIP10, KDELR3, CHAT, BLVRB, PTK2B, SPN, VEGFB, RGS9, PFKFB1, HDC, SMPD1, RDH16, IRAG1, NDUFV1, ARSB, CCL11, POLR1H, SDHC, DHRS3, ATP6V0A1, PEX10, NLRX1, RASGRP2, CTSC, FADD, LTBR, ARHGEF11, GRM1, NDST2, BACE2, JAK3, IDUA, FLOT1, UNG, ELOB, FZD2, ST3GAL4, DUSP4, PDE10A, APH1A, LAPTM5, HSD11B1, ICOSLG, CTSF, IL4I1, NR4A1, CCS, IQGAP3, IL10RB, ITGA3, IGFBP3, GMDS, MAPK12, LAMP1, HRAS, UBE2QL1, COX7A1, SCNN1A, CTSZ, SEMA4F, SERPINA1, TNNI3, EARS2, ITGA7, ATP6V1G2, MOGS, LRP1, LIPC, NTPCR, CPT2, HLA-E, PSME1, CXCL14, UAP1L1, COL9A3, GPAA1, TAOK2, ENDOG, G6PD, GLRA2, DES, POLR2J2, CORO1A, PLAT, ACP2, SPTLC1, PTH1R, LPCAT3, MAP3K12, RUNX1, DAAM2, WASF2, PIAS4, PLA2G15, CAMK2G, NTRK1, CTNNBIP1, ALPI, PEX16, FES, ST6GALNAC4, C1S, BCAP31, TAP1, HS6ST1, CLTB, RFNG, FBXO6, GGA2, ELN, SLC27A4, ABCA2, AKR1B10, CHRNA4, ATP6V0B, PLA2G2A, LIPE, TKFC, EFNA4, CYP21A2, STK11, ALDH9A1, CTSH, MGST2, KYAT1, CNTNAP1, PIK3CD, PTCRA, CSNK1D, HKDC1, MGAT1, EPOR, GADD45G, EDA, LLGL1, AOC3, CHPF, PGLS, FRAT1, COMP, CPT1A, B4GALT1, SIRPG, LAMB2, CFL1, CLCNKB, PIN1, NEIL2, WNT11, CKMT2, CD276, P4HA3, ADA, NDUFB10, MAP2K3, HSD17B2, DGKQ, SYMPK, DNAJB12, MAD1L1, GLP1R, KCNK5, TBXAS1, PF4, IDH3G, CDH15, CRH, MAP3K3, PORCN, CHST1, UBE2I, FCSK, PDXK, DUSP9, MAP2K7, MGAT5B, GCDH, GAMT, HEXA, THRA, DLST, DMBT1, ATP6V1B2, B3GNT7, ARRB1, WNT5B, GNPDA1, CHST6, NDUFA9, AGRN, MMP2, NTHL1, PRH2, GSTK1, TOLLIP, POFUT1, AK1, PTGES2, COL5A1, PNPO, GPAT2, ABCC3, PLTP, GSTM2, GALK1, PYCR2, TPM2, TP73, FOSL1, NLGN3, DCXR, FASN, CD99, APBB1, SV2A, HLA-F, RILP, CREB3L1, RXRA, PREB, PANK4, CAMK2D, ALDH4A1, PRKACA, BCAT2, ABCA7, NME4, GALNT9, OS9, SLIT3, AGPAT3, EPHB6, SFN, SLC27A1, HLA-A, PSMB2, CYP2S1, B4GALT2, BCL2L1, INS, PARVB, CANT1, ADCY3, GNAI2, ADSL, ZYX, ITGAM, NPR1, B4GALT7, NDUFB7, ULK2, KCNE3, ALDH6A1, GSTZ1, POLR2I, MCOLN1, AKT2, GSTM4, PF4V1, CAMK2B, DDOST, PSAP, RAMP1, GNAZ, CGN, NPC2, CCL13, FPGS, CTSK, AXIN2, DLG4, PXMP2, COL1A1, TNFRSF8, FZD4, ABCD1, UBE2J2, DVL3, FUT4, UBE2L6, NFASC, GLB1, PTDSS2, DTX3, MYBPC3, LSS, FLT4, AVPR1A, TXNRD2, PTGER3, DGAT2, PARD6A, TYMP, PHPT1, CACNA1C, CDH4, GPX3, SARDH, FAH, SDC1, NADK, IRF5, GALR2, ABL2, PRPH, DNAL4, PSMB4, DPM3, ANGPTL4, VPS37D, FLNA, UBXN6, ASAP3, PLAUR, POLE4, TK2, VPS28, SGSH, NCKAP1L, PTGIS, ABLIM2, SEMA4C, GFUS, BET1L, NEU1, NAGA, KIR2DS4, VPS37C, TNNC1, PRKCSH, FLCN, SST, ARPC4, STAT5A, HMGCS2, GSTM5, TSC2, ALDH1B1, HCST, EXTL1, HAGHL, DHODH, LTB4R, MUTYH, ACP6, RFT1, APRT, NAGLU, ALPP, HSPA1B, NDST1, RPS6KB2, GSTM3, CELA3A, CRYL1, TPM1, PSMD4, GRK1, HLA-DMA, USE1, ERBB2, PLA2G5, CHPF2, SQSTM1, FOLR3, EXOC7, RNF41, THBS1, EHD2, HLA-DPA1, TGM2, NT5C, MCHR1, DBH, CHRNA2, CCR1, SSTR1, CREB3L4, SDC3, LILRB1, POLL, MAN2B2, NPC1, ACACB, VPS4A, CISH, DOLK, IVD, PPP2R2D, FLOT2, ARSG, PIGV, CLTCL1, NDUFS8, RHOBTB2, CACNB1, CYB5R3, HSPG2, EIF4E2, TBXA2R, PLAU, GRHPR, MVD, FGFR2, GGT7, CDC34, MVK, MICB, PRKCZ, AGXT, HEMK1, CDK5, PEX14, BLVRA, SIL1, FCER2, MAP3K6, POLR2G, CACNA1F, COL11A1, C2, CYP2E1, ST3GAL3, GSTO2, ATP4B, CALR, OGDH, ASL, BTD
